Paper: PMC12864741
Gene lists read by software from the paper's tables and supplementary files (Rummagene). Names were converted to human gene symbols, whatever the organism studied; row order is not kept.

Column: 41746_2025_Article_2290.nxml-Table_3-Target
Genes (9): AKAP10 DNAJB12 FCER1G GZMK HLA-DMB IMMP2L ITIH1 LGALS3 USP8
